Gene lists read by software from the paper's tables and supplementary files (Rummagene). Names were converted to human gene symbols, whatever the organism studied; row order is not kept.

Genes (238): ACE ACR ACTA1 ACTB ACTL7A ADAMTS2 AGA AGRN AHCY AK7 AK8 AKAP3 AKAP4 AKR1B1 ALDOA ALMS1 ANTXRL ANXA1 ARHGEF11 ARSA ASPH ATP6V1B1 ATP6V1G1 CABYR CALM1 CAPNS1 CAPZB CASKIN1 CASP8AP2 CCDC136 CCIN CCT2 CCT3 CCT4 CCT5 CCT6A CCT7 CCT8 CERS6 CFAP45 CFAP58 CLU CPQ CPVL CREB3L1 CRISP2 CSF1R CSNK2A1 CSNK2B CTSF CUTC CYB5R1 CYLC1 CYLC2 DAZAP1 DCTN2 DDT DEFB119 DEFB124 DEFB129 DEFB136 DLD DMBT1 DNAH17 DNAH6 DNAH7 DNAH8 DNAH9 DNAI1 DNAJB13 DNAL1 DNALI1 DPY30 DYNLL1 DYNLL2 DYNLRB2 DYNLT1 E2F4 EEF1G ELSPBP1 ENO1 ENO3 EQTN FAM161A FBP1 FEN1 FHL1 FRY FSCB FUNDC2 GALM GAPDH GFUS GLB1L GLI1 GLUL GOLGB1 GOT1 GPC2 GPI GSN HIP1 HK1 HNRNPK HSP90AA1 HSP90AB1 HSP90B1 HSPA1L HSPA2 HSPA4L HSPA5 HSPA8 HSPE1 HYDIN IDH1 IL4I1 IMMT INSL6 IRGC IZUMO4 KRT1 KRT10 KRT13 KRT4 KRT5 KRT6A KRT9 LDHC LMNA LRP2 LTF LUZP2 LYPD4 LYZL1 LYZL4 MDH1 MED12L MYCBP MYCBPAP MYH14 MYH9 MYL6 NEMF NPC2 NUP214 ODAD4 ODF2 OSBP2 PARK7 PDIA3 PEBP1 PEBP4 PFKM PFKP PFN3 PGAM2 PGK1 PGK2 PHPT1 PIGR PKD2 PKM PNKP PNPLA4 POC1B PPP1CC PPP2R1A PRKACA PRKAR1A PRKAR1B PRKAR2A PSMA1 PSMA6 PSMB1 PSMC2 PTCH2 PTN QSOX1 RAB11A RAB2B RALA RANGRF ROPN1 ROPN1L RSPH1 RSPH9 SCCPDH SDF2L1 SGTA SH3GLB1 SIAE SMIM23 SNW1 SORD SPA17 SPACA1 SPACA3 SPAG11B SPAM1 SPATA18 SPATA31H1 SPATA32 SPESP1 SPINK2 SPMAP2 ST13 STIP1 STX5 STXBP5 SUPT16H SYNE1 TAF1 TANC1 TCP1 TEX101 THSD4 TMX1 TPI1 TPM3 TSBP1 TSSK1B TTN TUBA1A TUBB4B UBR2 UCHL1 UCHL3 VAMP3 VAT1 VCP WFDC2 YBX2 YWHAQ YWHAZ ZAN ZEB2 ZFAT ZPBP
Column: 12864_2021_7640_MOESM7_ESM.xlsx-2-30-Primary_Gene_Name
Caption: to be extracellular or present on the buffalo sperm surface (Supplementary Fig. 2 and **Supplementary sheet-Results**)  Additional file 7: Supplementary sheet-Results. Identified sperm-surface proteins and their gene ontology, scatter plot analysis. The sperm-surface proteins extracted by seven treatments, their Physico-chemical properties and tabulated results of gene ontology and scatter plot analysis

Genes (300): ACE ACO2 ACRBP ACRV1 ACTB ACTL7A ADAM32 AGA AGRN AK1 AK7 AKAP3 AKAP4 ALB ALDH1A2 ALDOA ALMS1 ANK3 ANTXRL ANXA1 APLP2 ARSA ASPH ATP11A ATP5F1A ATP5F1B ATP6V1G1 ATP6V1H BLOC1S5 BPNT1 CACNA1S CALM1 CAPNS1 CAPZB CCDC136 CCDC88C CCIN CCR2 CCT2 CCT3 CCT4 CCT5 CCT6A CCT8 CD200 CD44 CFAP58 CFH CHRNA5 CLCN1 CLIP1 CLU CPQ CPVL CREBRF CRISP2 CROCC CRP CSMD1 CSNK2A1 CSNK2A2 CSNK2B CTSF CUTC CYB5R1 CYCS CYLC2 DAZAP1 DBI DCTN4 DDT DEFB112 DEFB115 DEFB116 DEFB119 DEFB124 DEFB129 DEFB134 DEPDC5 DHX30 DICER1 DLD DMBT1 DNAH6 DNAI1 DNAJB13 DNAL1 DOP1B DYNLL1 DYNLL2 DYNLRB2 DYNLT1 EEF1A1 EEF1G EFR3B ELK1 ELSPBP1 ENO1 ENO3 EPPIN EQTN ESYT2 F5 FABP3 FAM161A FAT3 FBP1 FHL1 FIG4 FKBP1A FOXF1 FTCD FTH1 GAA GALM GFUS GLIPR1L1 GLOD4 GLUL GOT1 GPI H1-3 H1-4 H2AC11 H2AC4 H2AZ1 H2BC1 H2BC12 H3-3A H3-5 HABP2 HDDC2 HEG1 HERC2 HINT1 HIP1 HNRNPK HSP90AA1 HSP90AB1 HSP90B1 HSPA1L HSPA2 HSPA4L HSPA5 HSPE1 HTR2B HYDIN HYOU1 IL4I1 IMPA1 INO80C INSL6 ITGA5 ITIH4 IZUMO4 JTB KCTD16 KIF18A KRT1 KRT10 KRT13 KRT14 KRT15 KRT4 KRT77 KRT9 LDHC LMNA LRBA LRP2 LTF LUZP2 LYZL1 LYZL4 MDH1 MDH2 MDK MDN1 MKI67 MORC1 MTDH MYBPC2 MYCBP MYO18A NAT8 NEDD8 NF2 NHERF2 NME1 NPC2 NUP93 NUP98 ODAD2 ODF2 PARK7 PCDHGB6 PCK2 PCYT1A PDIA3 PEBP1 PEBP4 PELP1 PFN3 PGAM2 PGK1 PGK2 PHPT1 PIGR PIP PKM PLBD2 PLCG1 PLPPR5 PPFIBP2 PPIA PPP1CC PPP2R1A PRDX5 PRKACA PRKAR1A PRKAR1B PRKAR2A PRSS3 PSMA1 PSMA4 PSMA6 PSMA8 PSMB1 PSMB5 PSMB6 PTN PTPRH PTPRS PTPRT QSOX1 RAB11A RAB2B RAB40B RANGRF RBL2 RBP3 RGS22 RHOA RHOC RNASE4 ROPN1 RSPH1 RSPH9 SETD3 SHROOM4 SIAE SORD SPA17 SPACA1 SPACA3 SPACA4 SPACA9 SPAG11B SPAM1 SPATA18 SPATA31H1 SPATA32 SPDYA SPESP1 SPINK2 SPTBN4 ST13 STMN4 SUCLG1 SYNE1 TCP1 TEX101 TFAM THNSL2 TPI1 TSBP1 TSSK2 TUBB4B UBB UBR4 UCHL1 UCHL3 USP6 VAMP3 VAPA VAT1 VCP WFDC2 XPO5 YBX2 YWHAE YWHAG YWHAQ YWHAZ ZAN ZFHX2 ZMIZ2 ZNF35 ZPBP ZPBP2
Column: 12864_2021_7640_MOESM7_ESM.xlsx-4-30-Primary_Gene_Name

Genes (311): A2M ABCA10 ABCB11 ACE ACO2 ACR ACTB ACTL7A ACTN1 ADAM12 ADAM32 ADAMTS6 AGA AGRN AK1 AK7 AKAP3 AKAP4 ALDOA ALMS1 ANTXRL ANXA1 AOC3 ARFGEF1 ARMC8 ARSA ASPH ATP10A ATP5F1A ATP5F1B ATP5F1D ATP6V1B1 B4GALT1 BLM BPNT1 C9orf72 CABYR CALM1 CALR CAPNS1 CAPZB CARMIL1 CCDC136 CCIN CCL20 CCT2 CCT3 CCT4 CCT5 CCT6A CCT7 CCT8 CDH1 CDH3 CELSR3 CEP350 CFAP20 CFAP45 CHAF1A CHST10 CILP2 CLU CNTN3 CNTNAP2 COL1A1 COL1A2 COL24A1 CPQ CPVL CRISP2 CRP CSNK2A1 CSNK2A2 CSNK2B CTSF CUTA CUTC CYCS CYLC2 CYP2A13 DCHS1 DCTN1 DCTN2 DDT DEFB110 DEFB116 DEFB119 DEFB129 DHRS11 DLD DMBT1 DNAH1 DNAH5 DNAI1 DNAJB13 DNAL1 DNHD1 DYNC2H1 DYNLL1 DYNLL2 DYNLRB2 EEF1G EIF3A ELSPBP1 ENO1 ENO3 EPPIN EQTN ESD FABP3 FAM161A FARSB FBP1 FHL1 FKBP1A FSCB FTH1 GAA GALM GALNT10 GAPDH GGA1 GLB1L GLUL GOPC GOT1 GPI GPX4 GRIN2B GRIN3A GTF2I GTSE1 H1-3 H1-4 H2AC11 H2AC4 H2BC1 H2BC12 H3-3A H3-5 HCFC2 HEATR5B HERC1 HINT1 HIP1 HK1 HMCN1 HSP90AA1 HSP90B1 HSPA1L HSPA2 HSPA4L HSPA5 HSPA8 HSPE1 IGFBP7 IL4I1 INSL6 IZUMO4 KIF22 KNTC1 KRT1 KRT10 KRT13 KRT15 LAMA4 LDHC LMNA LNPEP LONRF3 LRP2 LTF LUZP2 LYPD4 LYZ LYZL1 LYZL4 MAN1B1 MAP6 MDH1 MDH2 MDK MFN2 MIEF2 MPST MYCBP MYH14 MYO3A MYOM3 NCOR2 NEB NEDD8 NHERF1 NME1 NPC2 NPR3 NSFL1C NUDCD2 NUP93 NUP98 OBSCN ODAD4 ODF2 OR1I1 PARK7 PEBP1 PEBP4 PFN3 PGAM2 PGK1 PGK2 PHPT1 PKD1 PKM PLBD2 PLEKHG3 POFUT3 PPEF1 PPIA PPP1CC PPP2R1B PPT1 PRDX5 PRKACA PRKAR1A PRKAR2A PRKCSH PRTG PSMA6 PSMA7 PSMB6 PTN PTPRA QSOX1 RAB11A RAB2A RAB2B RAD52 RASGRP3 RBL2 RBP3 RGS14 RHOA RHOC RIMS1 RNASE4 ROPN1 ROPN1L ROR2 RPH3A RPUSD2 RSPH1 RSPH4A RSPH6A RSPH9 RYR2 SCD5 SCN9A SGTA SIAE SKOR1 SLC35F1 SMIM13 SORD SPACA1 SPACA3 SPACA4 SPAG11B SPAM1 SPATA18 SPATA31H1 SPATA32 SPEF1 SPESP1 SPINK2 SPMAP2 SRR SRRD TBC1D10C TCP1 TEX101 THNSL2 TLN1 TOMM20 TRAF2 TRIM14 TSBP1 TUBB4B UBB UCHL1 UCHL3 UNC13B USP9Y VAPA VAT1 VAV2 VCP VPS52 WFDC2 WFDC8 WNK2 YWHAE YWHAG YWHAQ YWHAZ ZAN ZFHX2 ZKSCAN2 ZNFX1 ZPBP ZPBP2
Column: 12864_2021_7640_MOESM7_ESM.xlsx-2-60-Primary_Gene_Name

Genes (341): A4GALT ABCA13 ABCB10 ABCD1 ACE ACO2 ACTB ACTL7A ADAM32 AGA AGRN AHNAK AK1 AK7 AKAP3 AKAP4 ALDOA ALMS1 ANXA1 APOB ARAP3 ARF5 ARHGAP20 ARID1B ARSA ASPH ASPN ATP5F1A ATP5F1B ATP5F1D ATP6V1G1 ATP8B1 BRCA2 C1S CABYR CACNA1B CALB1 CALM1 CALML3 CALY CAMK1D CAMSAP2 CAPNS1 CAPRIN1 CAPZB CAST CCDC136 CCIN CCR2 CCR6 CCT2 CCT3 CCT4 CCT5 CCT6A CCT7 CCT8 CDH1 CDH23 CDH7 CELA3A CELSR3 CEP250 CFAP45 CHMP4C CLINT1 CLU CPQ CPVL CRISP2 CRP CRTAC1 CSNK1G2 CSNK2A1 CSNK2A2 CSNK2B CTSF CUTC CYCS CYLC2 DCDC1 DCHS1 DDT DEFB116 DEFB119 DEFB124 DEFB129 DENND3 DLD DLG2 DMBT1 DNAH17 DNAH6 DNAI1 DNAI2 DNAL1 DNALI1 DOCK6 DYNLL1 DYNLL2 DYNLRB2 DYRK1B EDN2 EFNB3 EHBP1L1 ELN ELOVL5 ELSPBP1 ENO1 ENO3 ENTPD6 EPPIN ESCO2 FABP3 FBP1 FGFRL1 FHL1 FKBP1A FLAD1 FLNA FNDC3B FNIP2 FRMD5 FRYL FSCB FTH1 FUNDC2 GABRA4 GABRB1 GALM GGA1 GLB1L GLB1L2 GLUL GOLGA2 GPI GPLD1 GRIN1 GSN H1-3 H1-4 H2AC11 H2BC1 H2BC12 H3-3A H3-5 HIP1 HK1 HNRNPK HOXD9 HSP90AA1 HSP90B1 HSPA1L HSPA2 HSPA4L HSPE1 HYDIN IBTK IL22RA1 IL4I1 INSL6 IRF1 IZUMO4 KATNA1 KERA KISS1R KLHL13 KRT1 KRT10 KRT14 KRT15 KRT9 LDHC LHB LMNA LPAR5 LPIN1 LPIN2 LRP2 LRRC66 LTBP3 LTF LUZP2 LYPD4 LYZL1 LYZL4 MARCKSL1 MDH1 MDH2 MDK MEP1A MMEL1 MSTN MTAP MTNAP1 MYCBP MYCBP2 MYH14 MYO18A MYT1 NAALAD2 NBAS NCAM1 NCAPD2 NDC80 NDUFAF7 NKX6-1 NME1 NPC2 NUP98 ODAD1 ODAD4 ODF2 OPTN P2RY10 PARK7 PBRM1 PBX4 PDS5B PEBP1 PEBP4 PFN3 PGAM2 PGK1 PGK2 PIP PKM PLBD2 PLEKHA8 PLEKHG7 PLXNA4 PLXNB2 PPIA PPP1CC PPP2R1A PPT1 PRDX5 PRKACA PRKAR1A PRKAR2A PRKCSH PRPF39 PSG6 PSMA1 PSMA6 PSMA8 PTPN14 QPRT QSOX1 RAB2B RAPGEF6 RBBP5 REPS2 RIPOR1 RNASE4 RNF144B ROPN1 ROPN1L RSPH1 RSPH6A RSPH9 RYR2 SCART1 SCCPDH SEC24C SEPHS1 SERINC5 SGTA SIAE SIRT6 SIX1 SLC20A2 SLC7A1 SNAP47 SON SORD SOX21 SPA17 SPACA1 SPACA3 SPACA4 SPAG11A SPAG11B SPAM1 SPATA13 SPATA18 SPATA31H1 SPATA32 SPESP1 SPINK2 ST13 STAG2 STX6 STXBP5 SYNE1 TACC2 TCP1 TEX101 TFAM THSD7A TMC2 TMEM200B TNFRSF1B TPI1 TRIM9 TRRAP TSBP1 TSPO TTC21A TTN TUBB4B TUBGCP4 UBB UBP1 UCHL1 UCHL3 UNC13A UNC13D USP53 UTP20 VAPA VAT1 VCP VPS11 WDFY3 WDR81 WFDC2 XPO1 YTHDC2 YWHAE YWHAG YWHAQ YWHAZ ZAN ZEB2 ZFYVE21 ZNF438 ZNF750 ZNF81 ZNF98 ZPBP
Column: 12864_2021_7640_MOESM7_ESM.xlsx-4-60-Primary_Gene_Name

Genes (277): ACE ACKR2 ACTA1 ACTB ACTC1 ACTL7A ACTN1 ADAM32 ADAMTS3 ADRB1 AGA AGAP6 AHCY AKAP3 AKAP4 AKAP9 ALB ALDOA ANTXRL ANXA1 APLP2 ARHGDIA ARHGDIB ARPC1B ARSA ASNS ATG4B ATP5F1A BCOR CABYR CALM1 CAP1 CAPG CAPZB CARMIL2 CCDC136 CCIN CCR2 CCR6 CCT2 CCT3 CCT4 CCT5 CCT6A CCT7 CCT8 CDC42BPA CEP162 CEP164 CFAP45 CFL1 CFTR CHCHD6 CIMAP1A CLU CNGA3 CORO1A CPQ CSF1R CSN2 CTSF CXCR3 CYP2D7 DBNL DDT DEFB116 DEFB119 DEFB124 DEFB129 DNAI1 DNALI1 DYNLL1 DYNLL2 EEF1A1 EEF1G EGFLAM ELSPBP1 ENO1 ENO3 ETFA FABP5 FBN1 FGA FGB FGG FLNA FNIP2 FOLR1 GABRE GAPDH GLI2 GLIPR1L1 GMIP GOT1 GPI GRIN2A H1-3 H1-4 H1-5 H2AC4 H2BC12 HCFC1 HCK HEATR5B HK1 HNRNPA2B1 HNRNPA3 HSP90AA1 HSPA1L HSPA2 HSPA8 IGF2R IGSF1 IL4I1 INSL6 IRS4 IZUMO4 KAT6B KCNH3 KCNH8 KCNMA1 KCNT1 KIFC1 KLRG2 KRT1 KRT10 KRT15 KRT4 KRT5 KRT9 LCN2 LCP1 LEFTY2 LIMD1 LMAN1L LPAR3 LRBA LSG1 LSP1 LTF LYZL1 LYZL4 MAPK3 MC1R MDH1 MIGA1 MIS18BP1 MOV10 MPL MPO MTOR MUC16 MYBPC2 MYH9 MYL6 MYL6B NFRKB NFYC NHERF1 NKX6-1 NME1 NPC2 NSD1 NUCB1 ODF2 OSTF1 PACS2 PAEP PARK7 PDXK PEBP1 PFDN5 PFN1 PGD PGK1 PGK2 PGLYRP1 PKM PLEC PLEKHB1 PLIN2 PPIA PRDX5 PRKAR1A PRNP PRSS3 PRTN3 PSMA1 PSMA6 PSMA7 PTPN3 PTPRZ1 PYGB QSOX1 RAB11A RAB2A RAB2B RAC1 RAG1 RAI1 RETN RIDA RLF ROPN1 RPS6KA1 RTN2 S100A8 S100A9 SCCPDH SDF2L1 SERPINB1 SETD2 SH2D2A SLC26A7 SMARCD1 SMIM18 SORD SPACA1 SPACA3 SPACA4 SPACA5 SPAG11A SPAG11B SPAM1 SPESP1 SPINK2 SPN SPP1 SPTBN4 SRR STAC3 STRN3 SYNE2 TACC2 TALDO1 TAMALIN TCP1 TEKTL1 THY1 TICRR TKT TLN2 TMEM39B TMEM9 TMSB10 TMSB4X TPI1 TPM3 TSBP1 TTC38 TTN TUBB TUBB4B UCHL1 USB1 USP6NL VAPA VAT1 VCL VCP VIM WDFY4 WDR33 WDR6 WFDC2 YWHAE YWHAG YWHAQ YWHAZ ZAN ZFP1 ZFP90 ZNF256 ZNF28 ZPBP ZSCAN20 ZYX
Column: 12864_2021_7640_MOESM7_ESM.xlsx-1u-Primary_Gene_Name

Genes (264): ACE ACR ACTA1 ACTB ACTC1 ACTL7A ACTN1 ADAM32 ADAMTS20 ADHFE1 ADPGK AGA AGAP2 AHCY AKAP3 ALB ALDOA ANXA1 ARFGEF3 ARHGAP27 ARHGDIA ARHGDIB ARID1A ATP6V1B1 ATP8B2 BAG6 BCL9L BICDL1 C1S CABYR CALM1 CAP1 CAPG CAPZA2 CAPZB CCBE1 CCDC136 CCIN CCT2 CCT3 CCT4 CCT5 CCT6B CCT7 CCT8 CDK5RAP2 CELSR2 CENPH CEP290 CFAP45 CFL1 CHCHD6 CLU CNGB1 COL16A1 COL4A3 COL6A1 CORO1A CPQ CPVL CST9L CTSF CYB5R1 DCBLD1 DCUN1D3 DDB1 DDT DEFB112 DEFB134 DNAH11 DNAH8 DNAJC13 DNAL1 DNALI1 DSP DYNLL1 DYNLL2 EEF1A1 EEF1G ELSPBP1 EMX1 ENO1 ENO3 FABP5 FBP1 FGA FGB FGG FLNA FLNC FOLR1 FRZB FUCA1 GAPDH GDI2 GLIPR1L1 GOT1 GPI GPR37 GRHL3 GRN H1-4 H2BC12 HHLA2 HK1 HLA-DPA1 HLA-DPB1 HNRNPA2B1 HNRNPK HPS3 HRH3 HRNR HSP90AA1 HSPA1L HSPA2 HSPA8 HUWE1 IDH3G IDO2 IL4I1 INSL6 IRGC IZUMO4 KCNJ5 KDR KRT1 KRT13 KRT15 KRT4 KRT9 LCN2 LCP1 LDHA LDHC LGI2 LIPG LSP1 LTF LYZL1 LYZL4 MDH1 MDN1 MELTF MLXIP MPV17 MUC16 MYH9 MYL6 MYL6B NBAS NLRP1 NPC2 NRXN1 NUP153 ODF2 OGFRL1 OR6P1 OSMR OSTF1 PARK7 PCDHB7 PDE8A PDGFRB PDHX PDIA3 PEBP1 PFN1 PGD PGK1 PGK2 PGLYRP1 PGM2 PKM PLXNA2 POLR1B POP1 PPFIA2 PPIA PRKAR1A PRKAR2A PRNP PROX2 PRRC2C PRTN3 PSD PSKH2 PSMA7 PSMB6 PTGES2 PTPN3 PTPRQ QSOX1 RAB2A RAB2B RAB3D RAC1 RBSN RECQL RETN RIDA ROPN1 RTN4IP1 S100A8 S100A9 SASS6 SCCPDH SERPINB1 SETX SH3D19 SHANK1 SOD1 SORD SPACA1 SPACA3 SPACA4 SPAG11B SPAM1 SPESP1 SPINK2 SPIRE1 SPTBN4 SRCAP SRR STARD3 STK32B SYNE1 SYT5 TALDO1 TCP1 TDRD1 TENM2 TET3 THRAP3 THY1 TLN1 TLR5 TMSB4X TNFAIP8 TPI1 TPM3 TRPM7 TSBP1 TTN TUBB4B TXN UBB UCHL1 UGCG VAPA VAT1 VCP VIM WDCP WFDC2 WNT6 YBX2 YWHAE YWHAG YWHAQ YWHAZ ZAN ZFHX3 ZNF639 ZPBP
Column: 12864_2021_7640_MOESM7_ESM.xlsx-1_5u-Primary_Gene_Name

Genes (264): ABCA12 ABCC1 ACE ACO2 ACR ACTA1 ACTB ACTC1 ACTN1 ACTN4 ADAM32 ADCY3 AGA AHCY AKAP3 AKAP4 ALB ALDOA ALMS1 ANXA1 APOBR ARHGDIA ARHGDIB ARHGEF15 ARMCX1 ARPC1B ARSA ASXL1 ATP2C2 ATP6V1C2 CABYR CACNA1B CALM1 CANT1 CAP1 CAPG CAPNS1 CAPZB CARMIL2 CCDC136 CCIN CCNT2 CCT2 CCT3 CCT4 CCT5 CCT7 CCT8 CDC42BPB CFAP45 CFAP52 CFB CFL1 CHCHD6 CIMAP1A COL1A2 COL2A1 CORO1A CPQ CSMD1 CSNK2B CYCS CYP7B1 DEFB112 DEFB123 DLD DMD DMXL1 DNAJB13 DNALI1 DOCK2 DOK6 DYNLL2 EEF1A1 EEF1G EFHD2 ELSPBP1 ENO1 ENO3 EQTN EZR FABP5 FAT3 FBP1 FBXO9 FGA FGB FGG FLNA FOLR1 FOSB FSCB GALM GAPDH GDI2 GLIPR1L1 GON4L GOT1 GPHN GPI GPR179 H1-3 H1-4 H1-5 H2AC11 H2BC11 H2BC12 HEXIM1 HINT1 HK1 HMGB1 HMGB2 HNRNPA2B1 HNRNPA3 HSP90AA1 HSP90AB1 HSPA1L HSPA2 HSPA5 HSPA8 IFT81 IL11RA INSL6 IZUMO4 KIF4A KRT1 KRT10 KRT14 KRT16 KRT2 KRT5 KRT6A KRT9 LAMA3 LASP1 LBR LCN2 LCP1 LDHB LGALS9 LTF LUZP2 LYZL1 LYZL4 MAN1A2 MAN2A1 MCM3AP MDH1 MIA2 MPO MSN MTCP1 MYBPC2 MYCBP2 MYH9 MYL6 MYL6B NHERF1 NHERF2 NPC2 ODF2 PADI4 PARK7 PEBP1 PFN1 PFN3 PGD PGK1 PGK2 PGLYRP1 PGM2 PIGF PKM PKP2 PPIA PPP1CC PRKAR1A PRKAR2A PRNP PRSS3 PRTN3 PSMA6 PSMA7 PSMB6 PSMB7 PTK2B RAB11A RAB26 RAB2A RAB2B REST RETN RIDA RIMS2 ROPN1 RPP14 RSPH1 S100A8 SCCPDH SCD5 SCEL SCP2 SERP1 SERPINB1 SNTN SOD1 SORD SPA17 SPACA1 SPACA3 SPACA4 SPACA5 SPAG11B SPAM1 SPATA18 SPESP1 SPG7 SPINK2 SPN SPP1 SPRY3 SPTBN4 SRPK1 SRR STOM SUCO TALDO1 TAP2 TCP1 TEKTL1 TET3 THY1 TLN1 TMC4 TMSB10 TMSB4X TPI1 TPM3 TSBP1 TTN TUBB TUBB3 TUBB4B TXN UBB UCHL1 UCHL3 UNC13C VAT1 VCP VIM VPS13D WDR1 WFDC2 XPNPEP2 YWHAE YWHAG YWHAQ YWHAZ ZAN ZFP2 ZFYVE16 ZPBP ZYX
Column: 12864_2021_7640_MOESM7_ESM.xlsx-2u-Primary_Gene_Name

Paper: PMC8235841
